Paper: PMC4598482
Source: Rummagene, which extracts columns of genes from supplementary tables. Genes are given as human symbols even where the study used another organism, and not in the table's order.

Column: fnins-09-00344.nxml--Mediator
Caption: of cytokines and chemokines get induced in the spinal cord at peak disease (Table **1**)  Concentrations of various inflammatory mediators in the spinal cords of mice at peak EAE (n = 3)IFN-γIL-1αIL-1βIL-2IL-6IL-7IL-9IL-10IL-12p40IL-12p70IL-13IL-15IL-17CCL2CCL3CCL4CCL5CCL11CXCL1CXCL2CXCL5CXCL9CXCL10GM-CSFM-CSFTNF-αVEGF
Genes (19): IL2, CXCL5, IL13, CXCL10, IL17A, IL15, IL6, CXCL1, CXCL2, IL7, CCL3, VEGFA, CCL11, CCL2, CXCL9, IL10, CCL4, IL9, CCL5
